Paper: PMC8444451
Source: Rummagene, which extracts columns of genes from supplementary tables. Genes are given as human symbols even where the study used another organism, and not in the table's order.

Column: table_s11_022021_ddab151.xlsx-Table_S11-Unnamed_7
Caption: consensuses TF–miRNA interactions, five consensus miRNA–gene interactions and nine consensus miRNA–TF interactions (Figure 2B, **Supplementary Material, Table S11**)  Click here for additional data file
Genes (5): PAX3, RARA, PAX7, SATB2, PAX9

Column: table_s12_022021_ddab151.xlsx-targets_of_human_hub-Table_S12_List_of_targets_of_each_hub_TF_or_miR_in_humans
Caption: = 18; RUNX2, MCC = 13; and TFAP2A, MCC = 27. The target genes (**Supplementary Material, Table S12**)  Click here for additional data file
Genes (9): WNT5B, WNT5A, EYA1, YOD1, ESRRG, TPM1, AXIN2, FGFR1, FGF1

Column: table_s12_022021_ddab151.xlsx-targets_of_human_hub-Unnamed_1
Caption: = 18; RUNX2, MCC = 13; and TFAP2A, MCC = 27. The target genes (**Supplementary Material, Table S12**)  Click here for additional data file
Genes (39): GABRB3, MID1, DMD, TYMS, TULP4, EYA1, PTCH1, SUMO1, TNS1, CHD7, SPRY1, RFC1, FZD6, RHPN2, FGFR1, DVL2, NTN1, BRIP1, FOXE1, CR1, PHF8, STK32B, WNT5A, TGFB3, CYRIA, MYH9, BAG4, GSTP1, FGF1, PRSS35, RAD54B, DICER1, DCAF7, GCH1, COL21A1, WNT5B, FGFR2, AXIN2, RAD51

Column: table_s12_022021_ddab151.xlsx-targets_of_human_hub-Unnamed_2
Caption: = 18; RUNX2, MCC = 13; and TFAP2A, MCC = 27. The target genes (**Supplementary Material, Table S12**)  Click here for additional data file
Genes (19): MID1, MYH9, PTCH1, TULP4, CR1, RARA, GABRB3, TIMP2, AXIN2, EYA1, FGF1, RFC1, PHF8, TPM1, RAD51, FGFR1, GSTP1, SUMO1, F13A1

Column: table_s12_022021_ddab151.xlsx-targets_of_human_hub-Unnamed_3
Caption: = 18; RUNX2, MCC = 13; and TFAP2A, MCC = 27. The target genes (**Supplementary Material, Table S12**)  Click here for additional data file
Genes (14): RAD51, FGFR1, CHD7, FZD6, TIMP2, PTCH1, WNT5A, TULP4, WNT5B, EYA1, PHF8, HECTD1, RUNX2, TGFA

Column: table_s12_022021_ddab151.xlsx-targets_of_human_hub-Unnamed_4
Caption: = 18; RUNX2, MCC = 13; and TFAP2A, MCC = 27. The target genes (**Supplementary Material, Table S12**)  Click here for additional data file
Genes (28): RAD51, ARHGAP29, CYRIA, CDH1, CHD7, FGFR2, MID1, TIMP2, GCH1, TFAP2A, MYH9, FGF1, GABRB3, EYA1, TGFA, RHPN2, FGFR1, PTCH1, JAG2, HECTD1, CDH2, DCAF7, TPM1, KIF2A, PKP1, NOG, RFC1, GREM1

Column: table_s12_022021_ddab151.xlsx-targets_of_human_hub-Unnamed_5
Caption: = 18; RUNX2, MCC = 13; and TFAP2A, MCC = 27. The target genes (**Supplementary Material, Table S12**)  Click here for additional data file
Genes (15): EYA1, GCH1, DVL2, SMAD2, GABRB3, GREM1, COL21A1, STK32B, FOXP2, LHX8, RARA, FGF1, DCAF7, SUMO1, CHD7

Column: table_s12_022021_ddab151.xlsx-targets_of_human_hub-Unnamed_6
Caption: = 18; RUNX2, MCC = 13; and TFAP2A, MCC = 27. The target genes (**Supplementary Material, Table S12**)  Click here for additional data file
Genes (17): YOD1, FOXG1, GCH1, SMAD1, ESRRG, TULP4, RUNX2, JAG2, DMD, TFAP2A, SOX9, SMAD2, GLI2, TIMP2, BAG4, CHD7, CYRIA

Column: table_s12_022021_ddab151.xlsx-targets_of_human_hub-Unnamed_7
Caption: = 18; RUNX2, MCC = 13; and TFAP2A, MCC = 27. The target genes (**Supplementary Material, Table S12**)  Click here for additional data file
Genes (19): FGFR2, RAD51, RHPN2, FZD6, EYA1, TGFA, DMD, HECTD1, AXIN2, ESRRG, WNT5A, NTN1, MSX1, RUNX2, WNT5B, CHD7, FOXG1, YOD1, TNS1

Column: table_s12_022021_ddab151.xlsx-targets_of_human_hub-Unnamed_8
Caption: = 18; RUNX2, MCC = 13; and TFAP2A, MCC = 27. The target genes (**Supplementary Material, Table S12**)  Click here for additional data file
Genes (18): MSX1, FOXG1, FZD6, EYA1, HECTD1, YOD1, RUNX2, FGFR2, TNS1, DMD, RHPN2, RAD51, ESRRG, WNT5A, NTN1, WNT5B, CHD7, TGFA

Column: table_s12_022021_ddab151.xlsx-targets_of_human_hub-Unnamed_9
Caption: = 18; RUNX2, MCC = 13; and TFAP2A, MCC = 27. The target genes (**Supplementary Material, Table S12**)  Click here for additional data file
Genes (15): MID1, PTCH1, LHX8, SPRY1, FGFR2, WNT5A, GABRB3, FOXF2, JAG2, PHF8, FOXP2, CR1, TGFB3, DVL2, FGF1

Column: table_s1_022021_ddab151.xlsx-human_CL_genes-Table_S1_Human_cleft_lip-related_genes
Caption: genes and 131 mouse genes associated with CL were collected through systematic reviews (57–60) (**Supplementary Material, Tables S1**)  Click here for additional data file
Genes (28): CR1, COL4A3, COL4A4, COL4A2, ASS1, CHD7, AXIN2, ADH1C, BMPR1B, COL21A1, ARHGAP29, BLM, ABCA4, CBS, ACSS2, CLPTM1, ABCB1, BCL3, CDH1, CPAP, BHMT2, BAG4, AQP7, CDH2, ADAMTS20, BMP4, BRIP1, ADGRL2

Column: table_s1_022021_ddab151.xlsx-human_CL_genes-Unnamed_2
Caption: genes and 131 mouse genes associated with CL were collected through systematic reviews (57–60) (**Supplementary Material, Tables S1**)  Click here for additional data file
Genes (29): DHFR, DVL2, DMD, FGF10, FGFR1, EVC, DICER1, ESRRG, FGF1, CRISPLD2, CYP1A1, E2F1, CYP2E1, F13A1, EYA1, FGF3, DLX1, EIF2B3, DCAF7, EFNB1, FGFR2, FOXG1, FOXF2, FOXE1, FOXP2, CYRIA, EVC2, FGF2, FGF18

Column: table_s1_022021_ddab151.xlsx-human_CL_genes-Unnamed_3
Caption: genes and 131 mouse genes associated with CL were collected through systematic reviews (57–60) (**Supplementary Material, Tables S1**)  Click here for additional data file
Genes (30): GABRB3, MMP3, MGAM, GSTT1, HECTD1, LHX8, ADGRL2, MROH7, GLI2, FZD6, MSX2, KIF2A, MAFB, LACTB, GSTP1, KRT18, JAG2, MMP9, MSX1, JARID2, IRF6, GCH1, MID1, KISS1R, KIF7, GAD1, GREM1, HKDC1, GSTM1, MRPL53

Column: table_s1_022021_ddab151.xlsx-human_CL_genes-Unnamed_4
Caption: genes and 131 mouse genes associated with CL were collected through systematic reviews (57–60) (**Supplementary Material, Tables S1**)  Click here for additional data file
Genes (30): PKP1, RAD54B, PHF8, MTHFD1, RAD51, PAX7, NECTIN1, NECTIN2, PDGFC, PHYH, PAX3, NOG, NAT2, PCYT1A, PEMT, NAT1, EYA1, MTHFR, PTCH1, PAX9, PARVA, PRSS35, MTR, PAH, PAX1, NTN1, PRSS1, MYH9, MTRR, NECTIN3

Column: table_s1_022021_ddab151.xlsx-human_CL_genes-Unnamed_5
Caption: genes and 131 mouse genes associated with CL were collected through systematic reviews (57–60) (**Supplementary Material, Tables S1**)  Click here for additional data file
Genes (30): SMAD2, SUMO1, SLC6A4, REG3A, SMAD1, STK32B, SEC16A, SYNE3, TEX11, TANC2, RFC1, RHPN2, REN, TGFB1, STX18, TGFA, RARA, TAF1B, TFAP2A, SERPINA6, RYK, RPS26, TCN2, RECQL5, RUNX2, SOX9, TGFB2, SATB2, TBX22, SPRY1

Column: table_s1_022021_ddab151.xlsx-human_CL_genes-Unnamed_6
Caption: genes and 131 mouse genes associated with CL were collected through systematic reviews (57–60) (**Supplementary Material, Tables S1**)  Click here for additional data file
Genes (23): WNT3, ZNF385B, YOD1, TYMS, TOX3, WNT11, WNT9B, VAX2, WNT6, WNT5A, TGFB3, TPH2, WNT3A, VWA8, WNT10A, FAABTP, TULP4, TPM1, WNT5B, VAX1, TNS1, TP63, TIMP2
